Paper: PMC12486516
Gene lists read by software from the paper's tables and supplementary files (Rummagene). Names were converted to human gene symbols, whatever the organism studied; row order is not kept.

Column: 12889_2025_24479_MOESM1_ESM.docx-5-Code
Genes (6): MT-ND3, MT-ND2, MT-ND5, MT-ND6, MT-ND4, MT-ND1
